Source: Rummagene, which extracts columns of genes from supplementary tables. Genes are given as human symbols even where the study used another organism, and not in the table's order.

Genes (6): ALDH1B1, ALDH1A2, ALDH1L1, YES1, ALDH1A3, ALDH1A1
Column: dddt-9-5087.nxml--Isoenzymes
Caption: examined the correlation with smoking status (Table 2), clinical stages (Table 3), and chemotherapy (**Table 4**)  Correlation of ALDH1 isoenzymes with chemotherapy of NSCLC patientsALDH1A1YesALDH1A2ALDH1A3ALDH1B1ALDH1L1

Paper: PMC4562757
